Paper: PMC5520408
Gene lists read by software from the paper's tables and supplementary files (Rummagene). Names were converted to human gene symbols, whatever the organism studied; row order is not kept.

Column: evx025.nxml--Gene
Caption: in the ITOL database, we were left with >900 metazoan species for each protein (**table 1**)  Amino Acid Substitutions in Mitochondrial Genes of MetazoansATP6COX1COX2COX3CYTBND1ND2ND3ND4ND4LND5ND6
Genes (12): MT-ATP6, MT-CO1, MT-CO2, MT-CO3, MT-CYB, MT-ND1, MT-ND2, MT-ND3, MT-ND4, MT-ND4L, MT-ND5, MT-ND6
